Paper: PMC6449998
Gene lists read by software from the paper's tables and supplementary files (Rummagene). Names were converted to human gene symbols, whatever the organism studied; row order is not kept.

Column: 40709_2019_94_MOESM4_ESM.docx-0-Gene_Symbol; 40709_2019_Article_94.nxml--Potential_biomarkers
Caption: genes, 12 common genes (as potential biomarkers) of each dataset were identified (Additional file **4**)  Additional file 4: Table S3. Preliminary investigation of common and ranked differentially expressed genes of each microarray dataset
Genes (11): KRT35, HBB, GPRC5B, ZFP36L2, LMCD1, PTPRE, JADE2, WIF1, VAV3, LYZ, SPON1
